Paper: PMC9633835
Gene lists read by software from the paper's tables and supplementary files (Rummagene). Names were converted to human gene symbols, whatever the organism studied; row order is not kept.

Column: 41408_2022_745_MOESM4_ESM.xlsx-T-ALL-Supplemental_Table_7_GATA-3_target_gene_lists
Caption: in conventional (non-malignant) T cells [30], GATA-3 binding peaks were distributed near epigenetic marks (H3K2**7**)  Supplemental Table 7 GATA3 target genes
Genes (1226): AAGAB, AASS, AATF, ABCA1, ABCB10, ABCC4, ABLIM2, ABR, ABRACL, ACACA, ACADM, ACIN1, ACP6, ACSF3, ACTR3B, ACVR1B, ACVR2B, ADA, ADAM10, ADAM22, ADAM33, ADAMTS12, ADAMTS19, ADGRA2, ADGRE5, ADM, ADM2, AFAP1, AFDN, AFF1, AFF2, AFF3, AGK, AGO2, AGTRAP, AHCYL2, AHI1, AIF1, AK9, AKAP5, AKAP9, ALMS1, ALS2, ALYREF, AMPD3, ANAPC11, ANAPC16, ANGPT1, ANK2, ANKRD13B, ANKRD26, ANKRD27, ANKRD36C, ANKRD40, ANKRD44, ANKRD50, ANLN, ANO6, ANP32A, ANTXR2, ANXA1, ANXA3, AP1M1, AP2S1, API5, APLN, ARF6, ARHGAP10, ARHGAP29, ARID1B, ARID2, ARID5B, ARL4C, ARL4D, ARL6IP1, ARPC3, ARPC5L, ARPP21, ARV1, ASCC1, ASMTL, ATF1, ATF3, ATG4C, ATP13A3, ATP6AP2, ATP6V1B2, ATP6V1D, ATXN7L1, AUH, AVPR1B, AXIN2, AZIN1, B3GAT1, B3GNT2, B3GNT8, B4GALT6, B4GAT1, BACH2, BAD, BAHCC1, BAMBI, BAP1, BATF, BATF3, BBC3, BCAR3, BCHE, BCL11A, BCL11B, BCL2L1, BCL2L11, BCL6, BCL9L, BCOR, BET1, BICDL1, BLOC1S2, BLVRA, BMAL1, BOLA2B, BPNT2, BRMS1, BRPF3, C11orf98, C12orf43, C14orf119, C1D, C1orf21, C21orf91, C2orf81, C8orf82, CACFD1, CACNB4, CALB2, CALR, CAMK2D, CAMK2N1, CAMK4, CAMKK2, CAPZB, CASTOR1, CBFA2T3, CBFB, CBX1, CBX5, CCDC137, CCDC167, CCDC25, CCDC71L, CCDC86, CCDC88B, CCDC90B, CCL25, CCND2, CCND3, CCNI2, CCR2, CCR4, CCR5, CCR8, CCR9, CCRL2, CCSAP, CD164, CD1A, CD1B, CD1C, CD1D, CD226, CD247, CD248, CD28, CD300A, CD44, CD5, CD58, CD6, CD69, CD83, CD84, CD8A, CDC14A, CDC26, CDC40, CDC42BPA, CDC42EP4, CDC45, CDH23, CDH24, CDH26, CDH4, CDK1, CDK12, CDK13, CDK6, CDKN1A, CDKN2C, CDPF1, CEBPE, CELF2, CENPE, CENPP, CENPW, CENPX, CEP120, CEP126, CEP128, CEP135, CEP170B, CEP55, CFAP418, CFTR, CGNL1, CHD3, CHD6, CHD7, CHPF, CHRNA2, CHRNA9, CHST1, CHSY1, CISD3, CITED2, CKAP2L, CLCN6, CLDN12, CLINT1, CLMN, CMIP, CMPK2, CNTRL, CNTROB, COBLL1, COG3, COG6, COMMD9, COPS7A, COX5B, COX6C, COX7A2L, COX7C, CPOX, CPPED1, CPVL, CRIP1, CRIP2, CRMP1, CROT, CRYL1, CRYZ, CSF1, CSNK2A3, CSRP2, CSTA, CTBP2, CTDSPL2, CTIF, CTSO, CXCL12, CXCL14, CXCR5, CXCR6, CXXC5, CYB561, CYB561D1, CYP20A1, CYP26B1, CYP2R1, CYP4F2, CYP51A1, CYRIA, CYTH4, DAD1, DCBLD2, DCHS1, DCLK3, DCXR, DDIT4, DDIT4L, DDX10, DDX60, DDX60L, DENND5A, DGCR6, DIAPH2, DIRAS2, DIXDC1, DLC1, DLEU7, DLG5, DLX2, DMAC1, DMRTA2, DMXL1, DNAJB12, DNAJC12, DNAJC15, DNAJC8, DNTT, DOCK7, DOCK9, DOK2, DOLPP1, DONSON, DPF3, DPH6, DPY19L2, DPYD, DSE, DTNBP1, DUSP10, DUSP12, DYNC2I1, DYNC2I2, DYRK2, E2F1, E2F2, E2F8, EAPP, EBP, ECT2, EDEM1, EDIL3, EDN2, EEA1, EEF1D, EID1, EIF3E, EIF4G3, ELAC2, ELF1, ELK3, ELMO1, EMB, EML4, EN2, ENGASE, ENOX1, EPAS1, EPB41L4B, EPHB4, EPHB6, EPHX2, EPM2AIP1, ERBIN, ERC1, ERG28, ESRRA, ETS1, ETS2, ETV6, EVL, EXD3, FADS3, FAF1, FAH, FAM117A, FAM133B, FAM162A, FAM216A, FAM53A, FAM86B1, FAM89A, FANCC, FANCM, FARP1, FARSA, FAT1, FBLN2, FBN3, FBXL19, FBXW7, FER, FERMT3, FGD5, FGFR1, FGFR4, FHL2, FKBP15, FLRT3, FLT1, FNBP1L, FOS, FOSL2, FOXA2, FOXB1, FOXC1, FOXN3, FOXO3, FOXP1, FOXP2, FSD1L, FTCD, FYRD1, FZD8, GALNT13, GALNT6, GALNT7, GALNT9, GAS2L1, GATA3, GATAD1, GBE1, GCH1, GCNT4, GIN1, GINM1, GINS1, GLI3, GLUL, GMNN, GMPR, GNAI3, GNAQ, GNB1, GNG7, GNPTAB, GOLGA5, GOLGA7B, GPA33, GPR153, GPR158, GPR84, GPRC5C, GPS1, GRAMD1A, GRAP2, GSR, GSTCD, GTF2A1, GTF2E2, GTF3A, GTSE1, GUSB, GZMA, H2AZ2, H4C4, HABP2, HACD4, HAS3, HDAC11, HDAC4, HDAC7, HECA, HECTD4, HELLS, HEMK2, HEPACAM, HERC2, HES1, HHEX, HHIP, HIC1, HIP1, HIRA, HIVEP2, HIVEP3, HK1, HMBOX1, HMGCR, HMGN1, HMGN2, HNRNPF, HNRNPLL, HOXA1, HPCAL1, HPGD, HS3ST3B1, HS6ST1, HSPA13, HSPA6, HUNK, ICAM1, ICAM3, ICAM4, ID3, IER2, IER5, IFFO2, IFIT1, IFIT2, IFIT3, IFIT5, IFNAR2, IFNGR2, IGF2BP2, IGFBP5, IGSF3, IKZF1, IKZF2, IKZF3, IL10RA, IL10RB, IL20RB, IL21R, IL2RB, IL32, IL4, INA, INPP5D, INSIG1, INTS13, IQGAP2, IQSEC1, IQSEC3, IRAK1BP1, IRF2BP2, IRS1, IRS2, IRX1, IRX3, IRX5, ISL2, ISM1, ISOC2, ISYNA1, ITGA4, ITGA6, ITGAL, ITGAM, ITGB1, ITK, ITPR2, JAG1, JAK2, JARID2, JCAD, JPH1, JRK, JUN, KATNA1, KCNAB2, KCNC4, KCNH2, KCNMA1, KCNMB3, KCNQ3, KDM6B, KDM8, KHDRBS1, KHDRBS3, KIAA1217, KICS2, KIF13B, KIF1B, KIF20B, KIF24, KIF3A, KIF6, KLC2, KLC4, KLF12, KLF13, KLF2, KLF6, KLHDC3, KLHDC7B, KLLN, KMT2C, KRT1, KRT2, KRT8, KSR1, L3MBTL3, LAMB1, LARP1, LARP7, LASP1, LASP1NB, LAT, LATS1, LATS2, LBH, LCLAT1, LCP1, LDLRAD3, LEF1, LENG8, LGALS12, LIPA, LIPC, LMNA, LMNB1, LMO4, LOC102724594, LPIN1, LPP, LRCH1, LRP5, LRP8, LRPPRC, LRRC45, LST1, LTB, LTF, LYL1, LYPLA1, LZTFL1, LZTS1, MACROH2A2, MAD2L2, MAGEA9B, MAGI3, MALRD1, MAML1, MAML2, MAML3, MAN1A1, MAN2B2, MAP10, MAP1A, MAP2K4, MAP3K2, MAPRE2, MARK4, MAST1, MATR3, MB21D2, MCTP1, MCUR1, MDC1, MEA1, MED12L, MED29, MED4, MED7, MEF2C, MEGF9, MEIS1, MEIS2, METTL17, MGAT4B, MGST2, MICU1, MIEN1, MIGA2, MIS18A, MIS18BP1, MLC1, MPC1, MPO, MPZL1, MRM1, MRPL12, MRPL14, MRPL17, MRPL2, MRPL36, MRPL4, MRPL40, MRPL49, MRPL53, MRPS12, MRPS23, MT-ND4L, MT-ND5, MTA2, MTF2, MTHFD1L, MTPN, MTR, MTSS1, MTX2, MVB12B, MYB, MYC, MYCN, MYLIP, MYO1G, MYOM2, NAA38, NBEA, NBEAL2, NCAPH2, NCEH1, NDFIP2, NDRG1, NDST3, NDUFC2, NECTIN1, NEGR1, NEK1, NF2, NFATC1, NFE2, NFKB1, NFKB2, NFKBIB, NFKBIL1, NFYB, NGF, NIPSNAP1, NIPSNAP3B, NKAIN1, NLE1, NLRP1, NLRP12, NMT2, NNMT, NOG, NOMO2, NOS3, NOTCH3, NPAS2, NPC2, NPEPPS, NPHP4, NPIPB11, NPIPB3, NPIPB5, NPNT, NR2C2, NR3C1, NR4A1, NRF1, NRIP1, NRXN3, NSD1, NTPCR, NTSR1, NUDT12, NUF2, OCA2, OGDHL, OPLAH, OR13A1, ORAI3, OSM, OXNAD1, OXR1, P2RY1, P2RY8, PACRG, PACRGL, PAF1, PALLD, PAM, PAN3, PBRM1, PBX1, PCDH10, PCDH9, PCGF5, PDCD5, PDCL3, PDE3B, PDE4B, PDE6B, PDHX, PDLIM7, PDRG1, PELO, PEX1, PEX2, PEX3, PFDN5, PHB1, PHC2, PHF21B, PHLDB2, PHTF2, PIK3R1, PIKFYVE, PIMREG, PINX1, PITHD1, PKIA, PKIG, PKP1, PLA2G15, PLCH1, PLCL1, PLEC, PLEKHG1, PLEKHG4B, PLOD1, PLPP1, PLPP3, PLXNA1, PLXNB1, PLXNC1, PMEPA1, PNO1, PNPLA6, PODXL, POLA2, POLL, POLR2G, POLR2J, POR, PORCN, POU2AF1, PPIF, PPM1H, PRAG1, PRDM11, PRDM8, PRDX5, PRKAB1, PRKAR2A, PRL, PRMT7, PRNP, PRODH, PROSER2, PRR14, PRR15, PRR5, PRR5L, PRRG4, PRTFDC1, PSAP, PSAT1, PSD2, PSEN2, PSIP1, PSMA5, PSMB3, PSMC1, PTCH1, PTGR2, PTK2, PTK7, PTMS, PTP4A2, PTPN3, PTPN7, PTPRC, PTPRD, PTPRK, PTPRN2, PTPRU, PUM1, PUS7, PXDN, PXYLP1, QPRT, R3HCC1L, RAB14, RAB1B, RAB32, RAB6B, RAC2, RAG1, RAG2, RAI14, RALGPS2, RANBP2, RANGRF, RAP1GAP, RAP1GDS1, RASA3, RASA4, RASA4B, RASEF, RASGRP1, RASGRP3, RASSF2, RASSF3, RB1, RBM15, RBM27, RBM3, RBM34, RBM38, RCAN2, RCBTB2, RCN1, RCSD1, RFLNB, RFTN1, RFXAP, RGPD1, RGPD2, RGPD3, RGS18, RGS6, RHBDD1, RHBDD2, RHOBTB1, RHOBTB3, RHOH, RHOU, RIMBP3B, RIMKLA, RINL, RIPK4, RNASEH2B, RNF144A, RNF182, RNF215, RNF32, RNF4, RNF43, ROR1, RORA, RORB, RPA1, RPAP3, RPIA, RPL31, RPL35, RPS6KA1, RPS6KA4, RPS6KC1, RREB1, RRP36, RSAD2, RSPH3, RTKN, RTN4, RUNX1, S100A10, S100A11, S1PR1, S1PR2, S1PR4, SACK1F, SACK1H, SALL3, SAMD9L, SAMSN1, SARDH, SATB1, SATB2, SBF2, SCARA3, SCART1, SCD, SCD5, SCG2, SDE2, SDK2, SELL, SEMA4A, SEPTIN9, SERAC1, SERINC2, SERINC5, SERPINB8, SERPINF1, SESTD1, SETD4, SFRP5, SGK3, SH2B2, SH3BP5, SH3PXD2B, SH3TC1, SHCBP1, SHISA2, SHISA7, SHISA9, SIGLEC12, SIGLEC6, SIRT1, SIRT7, SIVA1, SLAIN1, SLAMF6, SLC12A2, SLC12A7, SLC16A7, SLC1A4, SLC1A5, SLC25A17, SLC25A20, SLC25A24, SLC25A38, SLC2A6, SLC38A2, SLC38A5, SLC38A8, SLC39A11, SLC7A1, SLC7A6, SLC7A6OS, SLC7A8, SLC9A8, SLC9A9, SLCO3A1, SLCO4A1, SLFN5, SLX1A, SLX1B, SMAD3, SMC2, SMPD3, SMURF1, SMYD3, SNRPB2, SNX13, SNX16, SNX3, SORD, SOS1, SOSTDC1, SOX1, SOX4, SOX5, SP4, SPARC, SPATS2, SPNS1, SPNS2, SPNS3, SPOCK3, SPOPL, SPRED2, SPRY1, SPRY2, SPRY4, SPRYD7, SPTAN1, SPTLC3, SREBF1, SRF, SRGAP1, SRGAP2C, SRI, SRPK2, SRSF3, SSBP2, ST3GAL1, ST3GAL6, STAC, STARD4, STAT1, STAT5A, STK40, STRIP2, STT3B, STX6, STXBP5L, SULT1A4, SUMF2, SUPT4H1, SYK, SYNE1, SYT2, SYT6, SYTL2, SYVN1, TACO1, TAF12, TAF3, TAMALIN, TANC2, TAPT1, TARBP1, TBC1D10A, TBC1D4, TBC1D5, TBC1D8, TBCC, TBKBP1, TCEA3, TCF7, TEAD1, TESPA1, TET3, TEX30, TFDP1, TFDP2, TFRC, THEMIS, THOC5, THSD7A, THY1, TIAM2, TIMM22, TINAGL1, TLE3, TLE4, TLL1, TM9SF2, TMA7, TMEM168, TMEM181, TMEM255B, TMEM26, TMEM60, TMEM63B, TMEM64, TMEM72, TMEM8B, TMPO, TMPRSS13, TMPRSS15, TMPRSS3, TMSB10, TMSB15A, TMTC4, TNF, TNFAIP3, TNFAIP8, TNFRSF21, TNFRSF8, TNFSF10, TNIK, TNKS, TNNT2, TNRC6C, TOB1, TOM1L1, TOMM22, TOX, TOX2, TP53BP1, TPMT, TPRG1, TRAF3IP2, TRAPPC1, TREML2, TRIB1, TRIB2, TRIB3, TRIM24, TRIM36, TRIO, TRIP6, TRIQK, TRMT1, TRMT112, TRNAU1AP, TRPV2, TRPV6, TRRAP, TSC22D1, TSHR, TSPAN11, TSPAN5, TSPOAP1, TSPYL1, TSPYL4, TTBK2, TTC7B, TTC8, TUBE1, TULP4, TUNAR, TXNIP, TXNRD3, UBALD2, UBASH3B, UBE2E2, UBE2T, UBE2V2, UBXN1, UBXN10, UGP2, UGT3A2, UNC5B, UQCC3, UQCRFS1, USP6NL, USP9Y, UTRN, UXS1, VAMP3, VANGL1, VAV2, VAV3, VCL, VDAC1, VDR, VIPR2, VSIR, WASF1, WDFY1, WDR27, WDR37, WDR81, WFIKKN2, WFS1, WIPF1, WNK1, WT1, XPNPEP3, YAP1, YBEY, YBX2, YEATS2, YIF1A, YPEL2, YWHAB, ZBTB10, ZBTB16, ZBTB40, ZBTB5, ZBTB8A, ZCCHC14, ZDHHC14, ZEB2, ZFHX3, ZFPM1, ZHX2, ZMAT3, ZMIZ1, ZNF100, ZNF107, ZNF205, ZNF254, ZNF274, ZNF33B, ZNF358, ZNF385A, ZNF385D, ZNF410, ZNF470, ZNF519, ZNF521, ZNF558, ZNF596, ZNF609, ZNF614, ZNF623, ZNF644, ZNF669, ZNF678, ZNF721, ZNF768, ZNF783, ZNF792, ZNF92

Column: 41408_2022_745_MOESM4_ESM.xlsx-CTCL-Supplemental_Table_7_GATA-3_target_gene_lists
Caption: in conventional (non-malignant) T cells [30], GATA-3 binding peaks were distributed near epigenetic marks (H3K2**7**)  Supplemental Table 7 GATA3 target genes
Genes (1640): AARD, ABCA12, ABCA2, ABCC1, ABCC4, ABCG1, ABHD17C, ABHD4, ABI3, ABLIM1, ABTB1, ABTB2, ACADSB, ACAP3, ACKR3, ACSBG2, ACSL1, ACSL6, ACSS1, ACTN1, ACTR1B, ACTR2, ACVR2B, ADA, ADAM12, ADAM9, ADAMTS9, ADARB1, ADGRA3, ADGRG5, ADM, ADO, AEBP1, AFAP1, AFDN, AGA, AGK, AGO2, AGPAT4, AGPS, AGTPBP1, AHCYL2, AHI1, AIF1, AKAP11, AKR7A2, AKT3, ALDH3A1, ALDH3A2, ANAPC1, ANAPC16, ANK3, ANKRD10, ANKRD24, ANKRD28, ANKRD29, ANKRD40, ANKS6, ANO10, ANO8, ANP32A, ANTXR2, ANXA1, ANXA3, ANXA4, AP1AR, AP1S3, AP3M2, AP5M1, APLP2, APOBEC3C, APOBEC3D, APOBEC3F, APOL4, ARF6, ARHGAP10, ARHGAP17, ARHGAP23, ARHGAP25, ARHGAP26, ARHGAP31, ARHGAP44, ARHGEF11, ARHGEF17, ARHGEF18, ARHGEF3, ARHGEF40, ARHGEF9, ARID1A, ARID1B, ARID2, ARID4B, ARID5A, ARL4C, ARL4D, ARL6IP5, ARL8B, ARNT2, ARPC3, ARPC4-TTLL3, ARSG, ASAH2, ASAP3, ASCL1, ASCL4, ASF1B, ASMTL, ATAD3A, ATAD3B, ATAD3C, ATF3, ATF4, ATG4C, ATL3, ATP2B1, ATP6V0E2, ATP6V1F, ATP8A1, ATP8B4, ATRNL1, AUH, AUTS2, AXIN2, AZIN1, AZIN2, B2M, B3GAT2, B3GNT9, B4GALT5, B4GALT6, BACE2, BACH2, BAG3, BAHCC1, BASP1, BATF3, BBS12, BCAS1, BCAT1, BCL2L1, BCL2L11, BCL3, BDP1, BHLHE40, BICDL1, BIK, BIN1, BIRC3, BIRC5, BLM, BLOC1S3, BMF, BMI1, BMP2, BMP2K, BMP8A, BNIP3, BOP1, BRD3, BRD9, BRF2, BRMS1, BRWD1, BSG, BST2, BTD, BTG1, BTG2, BTRC, C1orf159, C1orf21, C20orf96, C21orf91, C22orf39, C8orf82, CA10, CA2, CAAP1, CACNA1A, CACNA1E, CACUL1, CADPS, CALCOCO2, CALM2, CAMK1D, CAMK2D, CAMK2G, CAMK4, CAPN1, CAPN15, CARD11, CARD9, CARM1, CASP10, CASQ1, CASTOR1, CASZ1, CBX1, CCDC144A, CCDC180, CCDC3, CCDC6, CCDC69, CCDC71L, CCDC86, CCDC88B, CCDC90B, CCL17, CCL22, CCL5, CCM2, CCND2, CCND3, CCNG2, CCNI, CCNL2, CCNY, CCP110, CCR1, CCR10, CCR2, CCR4, CCR5, CCR6, CCR8, CCSAP, CCSER2, CD109, CD160, CD247, CD248, CD28, CD302, CD44, CD47, CD48, CD5, CD52, CD55, CD6, CD63, CD70, CD80, CD83, CD86, CD99, CDC34, CDC42, CDC42EP4, CDC42SE2, CDK1, CDK2AP1, CDK6, CDKAL1, CDKN1A, CELF1, CELF6, CEND1, CEP104, CEP128, CEP152, CEP350, CERCAM, CFL1, CFLAR, CFTR, CGN, CGNL1, CHAC2, CHD3, CHD4, CHD7, CHI3L2, CHID1, CHMP6, CHMP7, CHN2, CHRNA6, CHST11, CHST2, CHST7, CHSY1, CHTF18, CIITA, CISD3, CISH, CIT, CKAP2L, CKS1B, CLDN16, CLNK, CLPTM1, CMPK2, CMSS1, CMTM6, CNR1, CNTNAP1, CNTNAP2, COA1, COL3A1, COL5A1, COL6A1, COL9A2, COLGALT2, COMMD10, COMT, COPS5, COPS6, COPS8, COQ9, CORO1C, CORO2A, COX10, COX19, COX6C, COX7C, CPOX, CPQ, CRACR2B, CREB3L3, CRIP1, CRIP2, CRKL, CRTAM, CRTAP, CRTC3, CRYL1, CSAG3, CSF2RB, CSGALNACT1, CTBP2, CTBS, CTH, CTLA4, CTNND2, CTSW, CUBN, CUEDC1, CWC27, CXCL11, CYB5D1, CYLD, CYTH1, CYTH4, CYTIP, DAB2IP, DBH, DCAF13, DCAF8, DCTN1, DCUN1D3, DDIT4, DDIT4L, DDN, DDX4, DDX60, DEDD, DEGS1, DENND1A, DENND1B, DENND2B, DERL1, DEXI, DGKZ, DHCR24, DHCR7, DHRS12, DHRS2, DHRS3, DHRS7, DIAPH3, DKK2, DLD, DLGAP4, DMPK, DNAJB5, DNAJC12, DNAJC13, DNAJC5B, DNMBP, DNTTIP2, DOC2B, DOCK7, DOK3, DPF3, DPM3, DPP4, DPY19L1, DPYD, DPYSL2, DSCC1, DTL, DUSP10, DUSP2, DUSP22, DUSP4, DUSP5, DYRK2, E2F2, EAF1, EARS2, EBF1, EBF4, EBP, EEA1, EED, EEIG1, EEPD1, EFHD2, EGLN1, EGLN3, EHBP1L1, EIF3CL, EIF3H, EIF3J, EIF4A2, EIF4G2, ELAVL2, ELF4, ELK3, ELL2, ELMO1, ELMOD2, ELOA, EMB, EML2, EML4, ENC1, ENPP2, ENTPD1, ENTPD4, EPAS1, EPB41L1, EPB41L5, EPCAM, EPHB1, ERAP1, ERBB2, ERN1, ERP44, ESPN, ETFDH, ETS1, ETS2, ETV1, ETV3, ETV5, ETV7, EXD3, EXO1, EZH2, F2R, FABP5, FAM117A, FAM124B, FAM162A, FAM167A, FAM174A, FAM193B, FAM50B, FAM89B, FAT1, FBXL6, FBXO45, FBXW5, FCGBP, FEM1C, FERMT2, FERMT3, FGD5, FLOT1, FLOT2, FLRT3, FLVCR2, FMNL1, FN1, FOSL2, FOXC1, FOXN3, FPGS, FREM2, FRG2B, FRMD8, FRY, FSCN1, FSTL5, FURIN, FUS, FUT7, FUT8, FZD7, GAB2, GADD45B, GADD45G, GAL3ST4, GAS7, GATA3, GATB, GBP2, GBP4, GCH1, GCNT1, GDF11, GDPD5, GFI1, GFOD1, GGT1, GHITM, GHRL, GIMAP8, GK, GLDC, GLG1, GLIPR2, GLRX3, GLS, GLUL, GM2A, GMDS, GMIP, GNA11, GNA12, GNA13, GNA15, GNAQ, GNB1L, GOLGA6L9, GOLGA8A, GOLGA8B, GOLM2, GOT1, GPAT3, GPC4, GPD2, GPI, GPN3, GPR15, GPR174, GPR183, GRAMD1B, GRB2, GRID1, GRIK2, GRK5, GRN, GSDMB, GTF2A1, GTF2E2, GTF2IRD1, GTPBP3, GULP1, GZMA, GZMM, H3-5, HACL1, HAPSTR1, HASPIN, HAUS4, HBP1, HCAR1, HDAC7, HDAC9, HDGF, HEATR1, HEATR6, HECA, HES1, HEXIM1, HGH1, HGSNAT, HHLA2, HIC1, HIF1A, HILPDA, HINT2, HIPK2, HIVEP1, HK1, HK2, HLA-DMA, HLA-DOA, HLA-DPA1, HLA-DQA1, HLA-DQA2, HLA-DRB1, HLX, HMBOX1, HMGA1, HNRNPA2B1, HNRNPM, HRAS, HRH1, HSBP1, HSP90AA1, HSPA13, HSPB1, HSPG2, HSPH1, HTATIP2, HTR2B, HUNK, ICAM1, ICAM4, ICAM5, ID1, ID2, IDE, IER2, IER3, IER5, IFI35, IFIT2, IFIT3, IFIT5, IFNAR2, IFNG, IFRD1, IGF1R, IGFL2, IGHMBP2, IGLL1, IGSF3, IKZF1, IKZF3, IKZF5, IL10, IL10RA, IL10RB, IL12RB2, IL16, IL17A, IL17F, IL1RAP, IL2, IL22, IL26, IL2RA, IL2RB, IL3RA, IL4R, IL6R, IL7R, IL9R, INHBA, INPP5D, INSIG1, INSRR, IPO9, IQCH, IQGAP2, IRF1, IRF2BPL, IRF4, IRF5, IRF9, ISCU, ISG15, ISYNA1, ITGA1, ITGAM, ITGAX, ITGB1, ITGB8, ITGBL1, ITK, ITM2C, ITPK1, ITPRIPL1, ITSN1, IVNS1ABP, JADE2, JAGN1, JARID2, JCAD, JDP2, JUN, JUNB, KATNB1, KCNAB3, KCNH3, KCNJ12, KCNJ13, KCNJ18, KCNMA1, KCNMB4, KCTD13, KCTD3, KDM4B, KDM5D, KDM6B, KHDRBS1, KIAA0232, KIAA1549, KIF13B, KIF18A, KIF1B, KIF21B, KIF3B, KL, KLC2, KLF2, KLF6, KLF7, KLHDC10, KLHDC4, KLHDC7B, KLHL17, KLHL28, KLHL5, KPNA4, KPNB1, KRR1, KSR1, KTN1, LAMP3, LAPTM5, LARGE1, LASP1, LBH, LBHD1, LCLAT1, LCOR, LDLRAP1, LEF1, LEMD1, LENG8, LFNG, LGMN, LHFPL5, LHX2, LHX9, LIF, LIG3, LILRB1, LIMS1, LIPA, LITAF, LMBR1, LMF1, LMNA, LMNTD2, LMO4, LONRF2, LPCAT3, LPIN1, LPP, LRIG1, LRP1B, LRP8, LRRC24, LRRC37A2, LRRC45, LRRC61, LRRTM3, LRSAM1, LRWD1, LSG1, LSM6, LSR, LTA, LTB, LTBP1, LTF, LTK, LYN, LYRM1, LYRM4, LYST, MAD2L2, MAF, MAGOH, MAML2, MAML3, MAN1A1, MAP2K6, MAP3K1, MAP3K14, MAP3K5, MAPK6, MARCKS, MARCKSL1, MATN4, MB21D2, MBOAT2, MBP, MCAT, MCC, MCIDAS, MCM3AP, MCOLN1, MCOLN2, MCTP2, MCUB, MDC1, MDFIC, MDH1, MED10, MED13L, MED28, MED29, MEF2C, MEGF6, METRNL, METTL23, MEX3C, MFHAS1, MFN2, MGAT2, MGAT5, MID1IP1, MIDN, MIF, MIIP, MLLT3, MMAA, MMD, MMP14, MMP7, MMS19, MMS22L, MNMIP1, MOB3B, MOCS2, MOSPD2, MPC1, MPHOSPH8, MPLKIP, MPP1, MPZL1, MR1, MRC2, MREG, MROH6, MRPL13, MRPL21, MRPL28, MRPL44, MRPL46, MRPL47, MRPS28, MRPS7, MSI2, MT-ATP6, MT-ATP8, MT-CO1, MT-CO2, MT-CO3, MT-CYB, MT-ND1, MT-ND2, MT-ND4, MT-ND4L, MT-ND5, MT-ND6, MTHFD1L, MTMR2, MTSS1, MUC20, MVB12B, MXRA7, MXRA8, MYC, MYCBP2, MYH14, MYH3, MYL4, MYO10, MYO16, MYO1F, MYO1G, MYO3B, MYO5A, MYOF, MYOM2, MZT2A, NAA38, NAB1, NABP1, NAF1, NAPRT, NBEAL2, NBPF10, NBPF12, NBPF19, NBPF26, NBPF8, NBPF9, NCALD, NCAM2, NCAPH, NCF4, NCK2, NCKAP1, NCOA3, NCOA5, NCOR2, NDE1, NDRG1, NDST2, NECTIN3, NEDD1, NEDD9, NEK1, NEK7, NET1, NEURL3, NF1, NFAM1, NFAT5, NFIB, NFIL3, NFKBIA, NFKBIB, NFKBIZ, NHSL1, NINJ1, NIPAL3, NIPSNAP2, NKG7, NKX2-8, NLE1, NLGN1, NME8, NMRK1, NMT2, NOC2L, NOC3L, NOL11, NOMO2, NPEPPS, NPIPA1, NPIPB11, NPIPB13, NPIPB4, NPIPB5, NPTX1, NR3C1, NR3C2, NR4A1, NREP, NRG1, NRM, NRN1, NRROS, NSMCE1, NSMCE2, NT5C2, NTPCR, NTRK1, NUAK1, NUDT16, NUDT4, NUGGC, NXF1, OAS1, OAS3, OAZ2, OLA1, OLAH, OMA1, OOEP, OPCML, ORAI2, ORAI3, ORMDL3, OSBPL10, OSBPL3, OSM, OSTF1, OTUD6B, P2RY10, P2RY8, P4HA2, P4HB, PACS2, PACSIN2, PAG1, PAK3, PALLD, PAPOLG, PAQR8, PARD3B, PATL2, PBXIP1, PCBP3, PCCB, PCDH18, PCED1A, PCIF1, PCMT1, PCNT, PDCD4, PDCD5, PDE4B, PDE4DIP, PDE6D, PDE7A, PDE7B, PDE8B, PDGFA, PDIA5, PEA15, PEBP1, PECR, PEDS1-UBE2V1, PELI1, PELI2, PES1, PEX5L, PFDN2, PFKFB3, PFKL, PGAM1, PHF11, PHF19, PHF23, PHLDA1, PHLPP1, PHRF1, PHYKPL, PI4KA, PICALM, PIDD1, PIEZO2, PIF1, PIGG, PIGK, PIGV, PIK3CA, PIK3CB, PIK3CD, PIK3CG, PIK3R5, PITPNC1, PKIG, PKM, PKNOX1, PKP2, PLAGL1, PLCD3, PLCG2, PLD5, PLEKHA2, PLEKHF2, PLEKHG1, PLEKHH2, PLEKHH3, PLEKHO2, PLOD1, PLXNA1, PMEPA1, PMP22, PMPCB, PNPLA6, POC1B, PODXL, POFUT3, POLR2K, POLR2L, POLR3D, POLR3GL, PORCN, POTEG, POU2AF1, POU2F1, PPA1, PPARG, PPIB, PPID, PPM1A, PPM1M, PPP1R21, PPP1R9B, PPP2R3B, PPP2R3C, PPTC7, PRAG1, PRAM1, PRCC, PRDM2, PRDM4, PRDX2, PRDX3, PRKAR2A, PRKAR2B, PRKCA, PRKCE, PRKCH, PRKD3, PRMT3, PRNP, PRPF40B, PRPSAP1, PRR11, PRR5, PRR7, PRRT3, PSAP, PSIP1, PSMD1, PSMD12, PSMD6, PSPH, PSTPIP2, PTAFR, PTCH1, PTER, PTGER4, PTGES, PTGS2, PTK2, PTK7, PTOV1, PTP4A2, PTP4A3, PTPN3, PTPRE, PTPRF, PTPRG, PTPRM, PTPRN2, PXDC1, PXYLP1, PYCARD, PYCR1, QPRT, QTMAN, RAB11FIP1, RAB28, RAB30, RAB3GAP2, RAB40B, RABL6, RAC2, RAD51C, RAD51D, RAI14, RALBP1, RALGAPA1, RAN, RANBP2, RAP1A, RAP2A, RAPGEF2, RASAL3, RASGRF2, RASGRP1, RASGRP3, RASSF3, RBKS, RBL1, RBM17, RBM3, RBM47, RBMS3, RBPMS, RCAN1, RCBTB1, RCSD1, RDH10, RDM1, RECQL4, REL, RELT, REPS1, REXO5, RFC3, RFFL, RFLNB, RGPD1, RGPD8, RGS1, RGS10, RGS14, RGS6, RHBDD2, RHOH, RHOT1, RHOU, RIMBP2, RIPOR2, RMI2, RMND5A, RNASEH2B, RNASET2, RNF103, RNF111, RNF144A, RNF166, RNF187, RNF19B, RNF215, RNF43, RNGTT, RORA, RORB, RPA1, RPL27, RPN1, RPS20, RRBP1, RRM1, RRP12, RRS1, RSAD2, RSL24D1, RTKN, RYBP, RYR2, S100A10, S100P, SACK1H, SAMD10, SAMD3, SAMD4A, SAMD9, SAMD9L, SAMHD1, SAMSN1, SAPCD2, SAR1A, SARDH, SASH3, SATB2, SBF1, SBF2, SCD5, SCG2, SCNN1D, SCO1, SCYL3, SDC4, SEC14L1, SEC16A, SEC31B, SECISBP2, SEL1L, SELENON, SELL, SELPLG, SEMA4A, SEMA4D, SEMA6B, SEMA7A, SENP5, SEPTIN10, SEPTIN11, SEPTIN6, SEPTIN9, SERP1, SERPINB6, SERPINB8, SERPINH1, SERTAD2, SESN1, SESN2, SESN3, SETD1A, SFMBT2, SFPQ, SFSWAP, SFXN1, SFXN3, SGK1, SGMS1, SGO1, SGSH, SH2B2, SH2B3, SH3BGRL3, SH3BP5, SH3RF1, SH3RF2, SH3TC1, SHANK1, SHC1, SHISA5, SHMT1, SIAH2, SIK3, SKA1, SKA2, SKIL, SLA, SLA2, SLAMF1, SLC14A2, SLC16A13, SLC16A6, SLC1A4, SLC1A5, SLC25A1, SLC25A19, SLC25A23, SLC25A32, SLC25A38, SLC25A4, SLC25A44, SLC27A2, SLC27A4, SLC2A3, SLC30A5, SLC35F5, SLC38A1, SLC38A5, SLC39A14, SLC39A4, SLC43A2, SLC4A10, SLC4A5, SLC52A2, SLC7A1, SLC7A11, SLC7A5, SLC9A9, SLFN12L, SLFN5, SLIT3, SLX1A, SLX1B, SLX4IP, SMAD3, SMAD7, SMARCA2, SMG5, SMG8, SMG9, SMIM24, SMIM30, SMIM7, SMPD3, SMYD2, SMYD3, SNAPC4, SND1, SNRNP200, SNX11, SNX13, SNX16, SNX18, SNX20, SNX25, SOCS3, SORD, SOS1, SOWAHC, SOX12, SOX2, SP100, SP140, SPAG1, SPAST, SPATA13, SPATA31D1, SPATS2, SPDYE2, SPIDR, SPNS2, SPNS3, SPOCK1, SPR, SPRY1, SPRY2, SPRY4, SPTBN1, SRD5A3, SRGN, SRP14, SRP72, SRPK2, SRRT, SRSF2, SRSF7, SSBP4, SSX2IP, ST3GAL1, ST3GAL2, ST7, ST8SIA4, STAT3, STAT5B, STAU2, STC1, STK17B, STK40, STON2, STRIP2, STX11, STX1B, STX2, STXBP5, SUCNR1, SULT1A4, SUSD4, SVIL, SVOPL, SWAP70, SYBU, SYNE1, SYNE2, SYNE3, SYNGR2, SYS1, SYTL2, TAB2, TAB3, TAF11, TAX1BP3, TBC1D1, TBC1D10A, TBC1D10C, TBC1D16, TBC1D22A, TBC1D5, TBC1D7, TBC1D9, TBCE, TBL1XR1, TCEA1, TCEA2, TCF24, TCF7, TCF7L2, TCN2, TENM3, TENM4, TEP1, TESC, TESPA1, TFAP2A, TFAP2C, TFDP2, TFEC, TFRC, TG, TGFB1, TGIF2, THEMIS, THOC7, THY1, TIFA, TIGD5, TIGIT, TIPE1, TJP2, TLE3, TLE6, TLK2, TLL1, TLN2, TLR5, TMC1, TMEM109, TMEM120A, TMEM156, TMEM170B, TMEM200A, TMEM209, TMEM43, TMEM54, TMEM65, TMEM79, TMEM86A, TMEM8B, TMEM97, TMOD1, TMTC2, TNFAIP3, TNFAIP8, TNFRSF14, TNFRSF1B, TNFRSF8, TNFRSF9, TNFSF10, TNFSF4, TNK2, TNKS, TNPO2, TNRC6B, TNRC6C, TNS3, TOB1, TOMM40, TONSL, TOPBP1, TOR1AIP1, TOX, TOX2, TP53BP2, TP63, TP73, TPCN1, TPD52, TPK1, TPMT, TPP1, TPRG1L, TPST1, TRAF3IP3, TRAM2, TRAPPC1, TRAPPC6A, TRAPPC9, TRIB1, TRIB2, TRIB3, TRIM14, TRIM24, TRIM29, TRIM32, TRIM62, TRIML2, TRIO, TRPM6, TRUB1, TSC22D1, TSEN15, TSEN34, TSHR, TSLP, TSPAN18, TSPOAP1, TSR1, TTC17, TTC31, TTC8, TTLL6, TUBB, TUBE1, TUBG2, TULP3, TUNAR, TWF1, TWSG1, TXNIP, TYRO3, TYW1, UACA, UBALD2, UBAP1L, UBE2G1, UBE2J1, UBE2V2, UBFD1, UBXN10, UCHL5, UCKL1, UGCG, UGP2, ULBP2, UNC45B, URM1, USP24, USP32, USP34, USP6NL, UTP18, UTRN, UVSSA, VAMP8, VAT1, VDR, VEGFA, VEGFB, VLDLR, VOPP1, VPS13B, VPS16, VPS54, VRK1, VSIG10, WARS2, WBP1, WDR11, WDR36, WDR54, WDR75, WDR81, WFDC1, WNT10A, WNT5B, WNT8B, WT1, WWOX, XBP1, XPO4, XYLT1, YAP1, YPEL1, YPEL2, YTHDC2, YWHAQ, ZBTB10, ZBTB14, ZBTB25, ZBTB34, ZBTB43, ZBTB7B, ZC2HC1A, ZC3H11B, ZC3H12C, ZC3H18, ZCCHC24, ZDHHC14, ZDHHC3, ZDHHC7, ZEB2, ZFAND4, ZFHX3, ZFP36L2, ZFP42, ZFPM1, ZHX2, ZIC2, ZMAT3, ZNF117, ZNF146, ZNF219, ZNF267, ZNF32, ZNF331, ZNF358, ZNF365, ZNF431, ZNF462, ZNF506, ZNF507, ZNF585A, ZNF613, ZNF675, ZNF683, ZNF692, ZNF827, ZNF830, ZNRF1, ZSCAN5A, ZSWIM6, ZSWIM7, ZWINT, ZXDA
